Gene lists read by software from the paper's tables and supplementary files (Rummagene). Names were converted to human gene symbols, whatever the organism studied; row order is not kept.

Genes (24): ATP8A1, CCL4, CCL5, CD63, CD74, CRTAM, CXCR4, DTHD1, EOMES, FCER1G, FCRL3, GIMAP1, GZMA, GZMK, HLA-DPA1, HLA-DQB1, HLA-DRB1, LY9, NFX1, PATL2, SAMD3, SH2D1A, SLAMF7, TTN
Column: Table_1.docx-0-Gene_Name

Paper: PMC10972949
